Paper: PMC11208592
Gene lists read by software from the paper's tables and supplementary files (Rummagene). Names were converted to human gene symbols, whatever the organism studied; row order is not kept.

Column: 41467_2024_49460_MOESM1_ESM.pdf-14-gene_id; 41467_2024_49460_MOESM4_ESM.xlsx-Figure_7b-Spearman_correlation
Genes (13): MT-ATP6, MT-ATP8, MT-CO1, MT-CO2, MT-CO3, MT-CYB, MT-ND1, MT-ND2, MT-ND3, MT-ND4, MT-ND4L, MT-ND5, MT-ND6
